Source: Rummagene, which extracts columns of genes from supplementary tables. Genes are given as human symbols even where the study used another organism, and not in the table's order.

Genes (6): HK1, HK2, HK3, KRT1, KRT3, TCN1
Column: main.nxml--NaCl_mol; main.nxml--Sample
Caption: As shown in **Table 2**  LF-NMR transverse (T2) relaxation times and corresponding populations (P2) of pressurized chicken myosin with 3 anion types of potassium salt under 200 MPa for 10 minCHCK1HK1K2HK2K3HK3

Paper: PMC7587712
